Gene lists read by software from the paper's tables and supplementary files (Rummagene). Names were converted to human gene symbols, whatever the organism studied; row order is not kept.

Genes (6): RPLP0, MMP1, MMP3, ADAMTS4, IL6, ADAMTS5
Column: bb-2024-10640.nxml-Table_1-Gene

Paper: PMC12010985
